Paper: PMC5223107
Gene lists read by software from the paper's tables and supplementary files (Rummagene). Names were converted to human gene symbols, whatever the organism studied; row order is not kept.

Column: molce-39-12-898.nxml--Gene
Caption: normalized to the 18s cDNA levels. The primers used for qRT-PCR are listed in **Table 1**  Sequence of primerITGA8VEGFHIF1αOCT4NanogCDH1CDH2VimentinTwistSlugSnailCXCR4PDGFRAPDGFRB
Genes (8): CDH1, CDH2, CXCR4, ITGA8, PDGFRA, PDGFRB, POU5F1, VEGFA
